Paper: PMC11361854
Source: Rummagene, which extracts columns of genes from supplementary tables. Genes are given as human symbols even where the study used another organism, and not in the table's order.

Column: supplementary_material_bbae418.docx-2-Gene_symbol
Genes (74): MDN1 HSPG2 HMCN1 SHC1 BMP2 FOS FYN SPTBN1 PRKDC PIK3CG SP1 RYR3 CCL11 CFTR CCL5 HNF4A NOTCH3 MAP2 SYNE1 ITPR1 AKAP6 DNAH9 RXRA UBR4 PCLO SYNE2 KMT2B LRP2 AHNAK USH2A DMD LRRK2 ZNF536 SPTA1 SPTAN1 DNAH8 AHNAK2 RYR1 HERC2 VCAN WDFY3 ZFHX4 GRB2 HUWE1 MYCBP2 GRM1 LRP1 UBC FREM2 OBSCN NR3C1 NEDD4 TTN CSMD2 CUBN SOX11 ALB FN1 ANK3 NEB EPHA2 ANK2 PLEC APP LYN RNF4 APOB SACS RYR2 DST FLG MACF1 RELN NAV3

Column: supplementary_material_bbae418.docx-2-Gene_ID
Genes (72): DNAH9 MYCBP2 DNAH8 KMT2B ANK2 SACS MAP2 RELN FN1 SPTBN1 CSMD2 EPHA2 LRP2 NEDD4 ALB SYNE1 FREM2 VCAN BMP2 WDFY3 NEB HMCN1 OBSCN RYR3 DST ANK3 LRP1 APP PLEC CFTR APOB AHNAK2 CCL11 USH2A MACF1 AKAP6 HNF4A DMD FLG LYN SYNE2 PIK3CG PRKDC FYN NAV3 SPTA1 SOX11 RXRA UBC GRM1 PCLO LRRK2 NOTCH3 ZNF536 ZFHX4 CUBN TTN HERC2 SHC1 SP1 FOS AHNAK ITPR1 RYR1 RNF4 GRB2 HSPG2 NR3C1 SPTAN1 UBR4 HUWE1 RYR2
